Source: Rummagene, which extracts columns of genes from supplementary tables. Genes are given as human symbols even where the study used another organism, and not in the table's order.

Genes (11): ATM, MSH2, PMS2, PRSS1, CDKN2A, APC, MSH6, BRCA2, PALB2, MLH1, BRCA1
Column: v1.xml-Table_1-Gene

Paper: PMC3652916
